Paper: PMC13677130
Gene lists read by software from the paper's tables and supplementary files (Rummagene). Names were converted to human gene symbols, whatever the organism studied; row order is not kept.

Column: v1.xml-Table_2-Unnamed_0
Genes (20): AKT1, BCL2, CASP3, CCL2, EGFR, ESR1, FOS, HIF1A, IFNG, IL10, IL1B, IL6, MAPK3, MMP9, MYC, PPARG, PTGS2, TGFB1, TNF, TP53
